Source: Rummagene, which extracts columns of genes from supplementary tables. Genes are given as human symbols even where the study used another organism, and not in the table's order.

Genes (25): ALOX5AP LDHA SOD1 ITGAM ITGB2 CXCL8 STAT3 GAPDH UXT SELL PANX1 HP MPO MMP9 PLA2G4A SOD2 CXCR2 ALOX5 IL6 INSR TLR4 S100A8 IL10 ACTB ITGA4
Column: fvets-07-00211.nxml--Gene_symbol; Table_1.DOCX-0-Gene_symbol
Caption: study investigated the dynamic changes of ROS production and the expression of selected genes (**Table 1**)  Gene symbol, Gene name, and PCR efficiency used to analyze gene expression by quantitative reverse transcription PCRInflammationHPIL1αIL1βIL10IL6MMP9STAT3TLR4TNFαAdhesion/MigrationCD62LCXCL8CXCR2ITGA4ITGAMITGB2Oxidative stressMPOS100A8SOD1SOD2EicosanoidsALOX5ALOX5APPLA2G4AMetabolism/ReceptorFasGRαINSRLDHAPANX1Control genesACTBUXTGAPDH

Paper: PMC7186304
